Paper: PMC3584656
Gene lists read by software from the paper's tables and supplementary files (Rummagene). Names were converted to human gene symbols, whatever the organism studied; row order is not kept.

Column: btt-7-047.nxml--HDAC_enzyme
Caption: There are currently 18 mammalian HDAC enzymes that have been identified (**Table 1**)  Classification of the eleven metal-dependent histone deacetylase (HDAC) enzymesClass I (Rpd3)HDAC1HDAC2HDAC3HDAC8Class IIa (Hda1)HDAC4HDAC5HDAC7HDAC9Class IIb (Hda1)HDAC6HDAC10Class IV (Rpd3/Hda1)HDAC11
Genes (11): HDAC6, HDAC5, HDAC7, HDAC1, HDAC3, HDAC11, HDAC4, HDAC10, HDAC2, HDAC8, HDAC9
